Paper: PMC10602567 (part 5 of 5)
Gene lists read by software from the paper's tables and supplementary files (Rummagene). Names were converted to human gene symbols, whatever the organism studied; row order is not kept.

Column: ADVS-10-2301868-s010.xlsx-Ciliated_epithelium-relative_to_Fig_S2g
Caption: Supplemental Table 3  Click here for additional data file
Genes (1303): B9D1, RXYLT1, SNRPC, MYG1, UQCRFS1, CEP97, HLTF, CIAO2B, SNRPF, UBXN4, SSBP4, ATP5F1C, GALNT1, EFNA5, GTF2H3, CCDC12, KATNBL1, ASRGL1, SORBS2, PYURF, EIF4A3, HSPA12A, DNAI3, CCPG1, FNBP1, LURAP1L, TUBGCP2, CLDN4, CLDN3, TMEM120B, CEP164, PPP2R2A, CHMP1B, CMIP, BCL10, DTHD1, GAR1, ARMC10, TEX264, NEK11, SNX4, SCAMP2, IGBP1, UBB, HAGH, MRPS35, SMPD2, KATNIP, ADAMTS1, TIPRL, BROX, GAPDH, PIGR, ZNF165, DCTN6, H1-2, KLF6, TRMT112, EIF2S1, URB1, DYNC2LI1, TCTN1, TLE4, TMEM165, YIPF6, LDHA, RBM8A, PLEKHA3, HMGN3, MDM2, STOX1, GNL3, DNAH6, LSM4, CCDC40, DZIP3, CFAP263, CCDC28A, ERH, CFAP144, DDX46, PEBP1, GADD45A, AMOTL2, RNF19A, PPP1R15B, ACOT9, PRDM1, TPGS2, CCN1, SLC35A2, SAT1, FAM81B, SMAD1, EXPH5, HSPBP1, FHL2, PTS, TMEM14C, CCN2, IGFBP7, WDR54, SEC23IP, HMGXB3, GK, MTAP, CFAP221, CUTA, DRC12, S100A2, GADD45GIP1, TSNAXIP1, SLC5A3, P4HTM, TIMM8B, PRPSAP1, GADD45B, GDF15, VEGFA, COQ4, ZC3HAV1, FRK, ZC3H12C, RABGAP1L, BBC3, NEK5, ROPN1L, ZNF518A, TPRKB, WDR38, CMTM4, ODF2L, PCCA, CRNKL1, CNOT2, CFAP54, TFPI2, PTHLH, ANK3, TOP1, CFAP73, SURF1, PTTG1, DENND6B, RNF32, YEATS4, RELA, DDAH1, PIH1D1, TTC1, PRSS22, MISP, PPP1R7, UPF2, DAAM1, TAF13, TEX9, ZBBX, KDM4B, GSTK1, ZFP36L1, COL6A1, CHTOP, MAP3K8, TPPP3, XRCC6, CCT5, CFAP91, IQUB, G3BP2, RPS18, PPP1R10, AASDHPPT, ZMAT2, ZFYVE16, RCAN3, MORN5, TTC9, SEC16A, SAP18, RSAD2, CIBAR2, CMC2, SNRPA1, EIF3D, SLC75A1, ZDHHC13, MORN2, CD74, NASP, MIA2, TM2D2, STYXL1, SLFN13, CPNE3, VRK1, CTSH, ZDHHC1, TM4SF1, EPN1, AGPAT5, STAU2, ACAT1, UBC, ARSD, CLNS1A, SF3A1, RUVBL1, DNAAF4, BICDL2, PRR29, KATNAL2, ATP5IF1, CISD1, PDLIM1, KIF9, SLC25A4, PTGR1, CLDN7, FANCI, ARHGAP18, ATRAID, DPM1, IFTAP, MSRB2, PSMA1, EPB41L4B, DYNLT2B, CFAP70, DNAH11, TSC22D1, YAP1, MCTS1, NQO1, ISCA1, IRF2, DNAJC7, ZG16B, SPSB1, LRWD1, SHROOM3, RUFY1, TTC29, DAPP1, SDF2L1, LAMA3, MOK, ARIH2, GLB1, DNAJB11, ANKRD42, STX18, JHY, ARHGAP39, PFDN6, CDKN2A, AGR3, TMEM68, MRPS18C, ODAD1, VPS29, LARS1, PSMA4, FCGRT, PBDC1, RGS10, GET1, CYB561, PLPP2, EMC2, MRPL28, HACD3, CTDSP2, SCGB1D2, TSPYL4, MGST3, FBXO7, TRMT10C, OSBPL3, PSMA5, TSG101, SPMIP6, SPP1, MAFG, HIVEP1, LDLRAD1, ERI3, ARF5, SLC11A2, TBCA, EIF3K, PIK3C2A, GBP2, USP16, SPART, COPRS, TMEM107, CCDC78, FAM227A, ERLN, CIB1, MRPS21, ZNF226, POMP, S100A11, FUZ, ERG28, TRAPPC2B, YWHAZ, MRPL50, F2RL1, DENND2C, RNF149, CHMP4A, C22orf15, RBX1, CFAP44, LZTFL1, TRMT10A, AHSA1, CATIP, CCNA1, FAF2, PDK4, DHX40, CMC1, CXCR4, SLC37A1, DECR1, DNAAF6, SLC25A3, SERPINB7, TAX1BP1, DNAAF11, NAPG, RAP2B, SNX29, CEP57, TNFAIP1, ULK4, CBX5, ATP5F1A, C6orf132, ATXN10, MAP9, RFK, DCTN3, TCEA2, LMAN2, THRAP3, BAD, CRIM1, SPATA33, CD164L2, MED25, CD99, SCGB2A1, IFT74, DYNC2H1, PACRG, ANXA3, GMPR2, MACROH2A1, ZC2HC1A, CFAP95, ENKUR, NPHP1, SAT2, ARHGAP42, SEC11A, UBE2T, KDM3B, TXNL4A, ZSWIM7, RAB11FIP1, PLSCR1, PSMG3, FAIM, PRPF38A, KLHDC9, MUC5B, SRSF3, TMEM53, PPCDC, DNAH3, IFT81, HSPA4L, SF3B2, C1orf116, CCDC74A, MAP3K19, DRC9, CEP83, ARL3, SOD2, PRMT2, PSMD12, CFAP77, GAREM1, PSMD2, TEKT1, VPS35, MAPK1IP1L, SSR4, LMLN, LRRC10B, PNPLA8, NDUFV2, ARPC5L, ANKRD36C, PRPF6, NDUFB3, PSMD8, PLK2, AIG1, POLR2B, THOC2, KGD4, PAX8, C12orf76, PSMC4, DUSP14, DYNC2I2, LAMTOR2, MRPL47, MEAK7, DNAI4, CFAP47, SH2D4A, NDUFB5, EMC8, PAF1, SAXO6, PCSK1N, EVA1C, EHD4, TXNDC9, ZBTB43, ERRFI1, SRA1, FHAD1, OCLN, THYN1, MTCH2, LRRC73, METTL27, BCL2A1, KLF5, AP1AR, UBE2N, DLD, PSMA7, ATG101, VMA21, UXT, PLGRKT, FILIP1, ALMS1, SNRPD2, EHF, PSMB7, ITPKC, ERICH2, RBBP6, PTRH1, KCNE1, IFI27L2, MYCBP, FBXW9, CEBPG, HYDIN, SMAP2, HLA-DRA, SRP54, KRR1, MDH2, PDCD4, NEDD4L, CMTM8, UFC1, TMC4, MYO1E, TMSB10, RNH1, AK9, NDUFV1, EIF3J, NXNL2, FKBP2, ISYNA1, TRAPPC1, SRI, APOO, TSGA10, ELOC, TMBIM4, MZF1, ATXN7L3B, INTU, MRPL21, EMD, ERLIN2, EZR, CTSB, VRK3, SPAG17, SLIRP, XBP1, AP1M2, CLINT1, SLC34A2, FBXO21, HOATZ, CAPS, DYNLT4, CXCL1, UBAC1, COPE, NDUFA13, SERPINB9, CYSTM1, RTP4, EIF4A1, RALA, KAZN, EPRS1, NUPR1, MECR, PSMB6, RSPH1, ENOSF1, SUGT1, UBXN10, UTP6, SNW1, GLIPR1, MYH10, CLGN, SWI5, YIPF3, BANF1, CCDC88C, RBP1, RCOR1, PDCD6, KIFBP, GALNS, NUDC, POLR2K, FBLN5, CHCHD6, ABITRAM, PLCG2, ISCA2, TRIM25, MRPL54, PLEKHB2, RFXANK, NELFE, USP11, NSFL1C, DMAC1, DNAJC15, RBM23, PSMB4, CHST6, COX6A1, LMNA, CIMAP3, EMP2, DHRS7B, MARVELD2, ODF2, MGST2, IFT172, GRAMD2B, VPS37B, SELENOT, NDUFC2, TULP3, ADAM12, NCOA7, IDO1, CFAP53, SMAD2, SLC25A24, PSMD10, GRAMD1C, RGS22, NDUFB8, RNF187, CIMIP2C, HSD17B4, BUD23, CFAP57, TFPI, NBAS, ZNF487, EFHB, RC3H1, MUC16, ADGB, ACADVL, TSPAN1, EIF3I, C3orf52, MNAT1, ITGAE, SUPT5H, RABL2B, SRRM1, TNIP3, MT-ND4L, RPS27, RAB25, SMARCC1, NDUFS3, TLE1, DYNC1LI2, EPHX1, CPLANE1, SPAG16, NUP62CL, JAGN1, TRIM55, GCNT2, VPS4B, RIBC1, SMDT1, BLOC1S1, PRDX3, MID1, SNX14, CEP128, GDE1, CHMP2A, IDH2, NDUFB6, CRIPT, IFNGR1, GBP3, DCDC1, HLA-DRB5, HIVEP2, ADPRHL1, SNRPD1, HMGCR, ATP6V1C1, ATP6V1D, SCAND1, STK17A, TM9SF2, POLR2F, ELL2, MAK, MNS1, ADRM1, SLC31A1, MEAF6, EIF3F, LAP3, SATB1, LRRC34, CFL2, HIBCH, SREK1, BZW1, IRF6, FAM229B, ZNF217, ADAR, PLEKHA1, DNAH7, CLDN10, LAMTOR5, RNF181, CHIC2, RBKS, HMGB3, AK6, EIF2S2, ATP5MC3, TWF1, RASGRP3, CFAP96, POLR2G, MALSU1, RPGRIP1L, PTRHD1, SSRP1, NCK1, DEMA1, NFKB1, CCDC13, MPC2, NCEH1, PSENEN, TMEM134, XRN2, NAF1, TACC2, TRAF4, IQCK, LGALS1, S100A4, EMC6, IFT43, DNAH5, SPCS1, NOP56, SNX2, TMEM208, MPZL3, KCNK1, TATDN1, LSM1, DNALI1, CTBP2, CCDC30, SPAG8, HADH, CCDC34, LMO7, EWSR1, LEPROTL1, COL6A2, ISG20, WFDC2, HNRNPC, DNAH12, ACP1, PTAFR, EGR1, ATXN2, PPID, PIERCE2, GSPT1, RNF144B, MFAP1, CKS2, DNAAF1, TNFRSF12A, TST, TRIR, BDH2, CEBPZOS, EPC2, MT2A, KIFC3, MGST1, LDHB, FRMPD2, PREPL, HIGD2A, TAF9, CSF2RA, ETF1, VPS28, WDR19, CSPP1, WARS1, IFT122, CSRP1, SLC25A29, RRAGA, WDR90, EFCAB10, ARL6IP5, TTF1, GBP1, RPA3, HPS5, BLZF1, NDUFAB1, MRPS33, PLAAT3, COA6, TMCO1, PRELID1, ATN1, EFCAB11, H2AJ, NDUFS7, BORCS7, CCT6A, RALGDS, GTPBP4, TADA3, FAM174A, FBXL20, GLYR1, FBRS, TENT4B, UBE2A, TXNDC12, UQCC3, ECI1, RTCB, TRIM2, PRDX1, UBE2L3, SQLE, SEC14L1, IDH3G, C20orf96, RIPK2, DNTTIP1, PSMB3, GLRX3, PLCB1, GLA, ATG13, SLC9A8, CFAP157, CEP70, OSCP1, LAMTOR4, ABHD11, RAMAC, ATP6V0B, ORC4, STRAP, MLF1, GTF2F2, TLCD1, ACLY, CFAP299, PSMD1, CUL3, C9orf72, DRC2, CCT3, CDC123, ARF4, RPP38, MRPL13, NSRP1, NARS1, CNIH1, DNAJB13, ATP6V0D1, RNASE1, SAA1, IQCB1, FAM149A, CYC1, NME7, CNOT10, RAB2A, IFT88, SPEF2, EIF3M, LIAT1, MAGOH, IFT27, HLA-DRB1, THOC7, RASAL2, ARL5B, KLHDC10, ISCU, UQCRC2, DZIP1, PLPP5, SERPINB1, ACOT13, ARMC3, NUCB2, TECR, UFL1, WEE1, CFAP46, SPATA6, ABI1, SRSF5, DYNC2I1, CST3, SUCLA2, NDUFA8, CFAP410, SINHCAF, IFT80, NOL7, CFAP36, HPF1, SSB, ANAPC4, PIERCE1, RPAIN, ZNF428, CFDP1, GPCPD1, ERCC1, KIF1B, BAZ1A, CISD2, CFAP43, PSMB1, SELENOS, ANKRD37, IL18, TPMT, SLU7, XRCC5, ZMYND10, EFCAB12, CKB, MCM3AP, ZNRD2, PLEKHS1, ARL1, MED30, PIN1, PYCARD, IFT25, KIF23, DRC7, LDLR, ARMC9, CLXN, EPN2, MED31, GTF2B, RSPH9, SMARCA5, IGFBP3, AK7, PSMC5, MINDY4, SPA17, PNPT1, NOP58, MICOS10, SLFN5, NFKBIA, BAIAP2, CFAP119, KDM1B, ZNF267, C1QBP, ANXA1, ORMDL2, NEK10, FBXO36, IFT22, TMEM167A, NDUFB9, IBTK, KIFAP3, TXNRD1, PSMC1, AKR1C3, DYNLRB2, SH3BGRL, SCCPDH, TMEM67, CFAP69, DRC10, PEAK1, GPATCH2, ZNF688, SLC3A2, PPP4C, CXCL3, NUTF2, DAP3, SCP2, GTF3C1, HDGFL2, PRKAR2A, NT5C, PSMD6, ZSWIM6, DNMT1, RAB3IP, CDC20, AZI2, PAK2, PHGDH, NDUFA11, MICOS13, C11orf16, MDH1, POR, STC1, HILPDA, GTF2F1, JKAMP, PARK7, TGM2, TSTD1, MAP2K3, FRMD4B, ENDOV, ADGRF1, KYNU, CFAP65, UBE2D1, PDLIM5, CNIH4, PRKX, DYNLL1, SF3B6, PIBF1, EPHA2, IK, PPP2CA, RSRC1, EDN1, SOD1, MT-ND5, CFAP298, CABIN1, TUSC2, DPCD, DDX24, LIF, KRTCAP3, TUSC3, TTBK2, PTPRA, ENDOG, MAPK10, MACROD2, SSBP1, MORN3, ANGPTL4, BRCA1, MAML2, LACTB2, CIMAP1B, C11orf97, UNC50, RIBC2, CD63, MFSD2A, SAMD15, SLC44A4, PGLS, DDT, RAP1B, HDAC9, OCIAD1, NECTIN4, CFAP52, CETN2, NUDT15, GSKIP, PBRM1, REXO2, AKAP14, STXBP3, MRNIP, PIGP, EMC4, SLC25A14, PRRG4, PSME2, CTSS, PDP1, RPAP3, C6orf118, ACYP1, SERINC2, PHB1, YIPF4, EAPP, DNAAF3, IFT57, YME1L1, PDZK1IP1, TMEM190, CHCHD1, CAPSL, LSM6, ECHS1, CSTPP1, PSMA3, NUP88, SYPL1, DNAAF5, MGMT, TRPT1, MYO5C, CCNB1, DHFR, SRPK1, RABL2A, ANXA2, TTC12, IP6K2, SNRNP35, DHX15, CDC26, EFHC1, SLAIN2, ILF2, SWAP70, GSTP1, COMMD2, JOSD1, GOLM1, RER1, MRPL22, DNAAF2, CMTM7, WRAP53, DRC4, RASA2, TICAM1, GSN, GAK, NEDD9, KRT7, RBBP7, DDIT4, FNBP4, STK40, RAB9A, RNPEP, DYDC2, ARF3, CFAP184, DNAJC1, AHI1, C14orf119, CDC42EP2, BAIAP2L1, ATP5MJ, PCMT1, FIS1, STMND1, INPP4B, VWA3B, TXNIP, ZNHIT1, ETFB, BBS7, LSM12, COA3, FRG1, SYNJ2, ARL13B, MBP, ADH5, EBNA1BP2, KRIT1, IP6K1, DNAH10, STK33, PARP4, LCA5L, DESI2, SYTL1, CFAP126, MRPS16, SAMHD1, UCHL3, ZFAND6, CREB3, CEP290, B3GNT5, NME5, SUGP2, SURF2, POLR2A, FOS, IL1R1, VPS25, ATP5PO, NDRG1, SPACA9, ETV6, MRPL41, CENPM, SPEF1, DNAJC19, PAEP, TMC5, CDHR3, ETS2, YPEL3, VCL, CLIP4, CFAP45, TASP1, C5AR1, PSPC1, PEX2, PIH1D2, PRDX2, SPATA17, SPATA13, PAWR, NDUFS4, ERGIC3, MICU2, PTPRE, IFT38, AKAP8L, RRAD, ERO1A, TSPAN3, VCF2, BTF3L4, MPLKIP, CSNK2B, SNRPD3, CAT, KRT23, SRD5A3, TUBA4B, NNMT, CLBA1, BIK, ANAPC15, DNAL1, COPB1, GCHFR, IFT140, RSPH3, PNPLA4, RFX3, NEDD1, EBPL, AURKAIP1, RPGR, TEKT2, DPY30, CFAP300, GOLPH3L, LRRC46, KIF3B, ERICH3, UBXN11, VDAC2, DNAI7, LRTOMT, ZFAND5, WDR13, DCAF12, GTF2E2, EIF6, ELF3, RNF5, ERP29, CTXN1, BACH1, KIF3A, REC8, FZD6, MRPL23, TMEM256, LENG8, NAA20, MAPRE2, DAW1, EYA2, DYNLT1, FAM47E, LGALS3, NUDT5, DRC1, CCDC47, ACTR6, CFAP276, RUVBL2, IDI1, REL, DRAM2, PDZD11, INTS10, RAD23A, INAVA, SYNE1, EFHC2, DRC3, C7orf57, TFF3, RSPH4A, NARF, TIMM17B, RCAN1, PSMD4, AGR2, HNRNPH2, MMADHC, RIIAD1, MTA1, BCAS2, PHKG2, TMOD3, UFD1, BCL2L1, MT1X, TSPAN6, CCT2, NDUFS2, UBE2E3, TMEM232, ACBD5, CIRSR, MRPL40
